Paper: PMC10331989
Gene lists read by software from the paper's tables and supplementary files (Rummagene). Names were converted to human gene symbols, whatever the organism studied; row order is not kept.

Column: 12864_2023_9486_MOESM2_ESM.xlsx-POLE_VUS_case-_CNV-Unnamed_2
Caption: of the original article [1], it was reported that supplementary tables 1, 2 and **8**  Additional file 2: Supplementary Table 8
Genes (44): AKT1, ALK, AR, ARID1A, BRAF, CARD11, CTNNB1, EGFR, ERBB2, EZH2, FGFR2, FGFR3, FLT3, GATA3, GNAQ, GNAS, HRAS, IDH1, IDH2, JAK1, JAK2, JAK3, KDM6A, KIT, MAP2K1, MED12, MET, MLH1, MSH2, MYD88, NCOR1, NFE2L2, NOTCH1, NOTCH2, PDGFRA, PIK3CA, PMS2, PTPN11, RET, ROS1, SF3B1, SMO, U2AF1, WT1

Column: 12864_2023_9486_MOESM2_ESM.xlsx-POLD1-POLH_VUS_case-_CNV-Unnamed_2
Caption: of the original article [1], it was reported that supplementary tables 1, 2 and **8**  Additional file 2: Supplementary Table 8
Genes (48): AKT1, ALK, AR, ARID1A, BCL2, BRAF, CARD11, CTNNB1, EGFR, ERBB2, EZH2, FGFR2, FGFR3, FLT3, GATA3, GNA11, GNAQ, GNAS, HRAS, IDH1, IDH2, JAK1, JAK2, JAK3, KDM6A, KIT, MAP2K1, MED12, MET, MLH1, MPL, MSH2, MSH6, MYD88, NCOR1, NFE2L2, NOTCH1, NOTCH2, PDGFRA, PIK3CA, PMS2, PTPN11, RET, ROS1, SF3B1, SMO, U2AF1, WT1

Column: 12864_2023_9486_MOESM1_ESM.xlsx-Supplementary_Table_1-Supplementary_table_1_List_of_candidate_genes_for_WES_analysis
Caption: Following publication of the original article [**1**]  Additional file 1: Supplementary table 1. List of candidate genes for WES analysis. Supplementary table 2. Annotation of candidate variants identified in the 22 eoRCC patients
Genes (609): ABL1, ACAN, ACHE, ACY1, ADAM10, ADAM17, ADH1A, ADPRH, AGTR1, AHNAK, AKAP13, AKT1, AKT2, ALDH1A1, ALK, ALKBH2, ALKBH3, ANK1, ANKRD2, APAF1, APC, APEX1, APEX2, APLF, APOE, APRT, APTX, AR, ARHGEF7, ARID1A, ATM, ATR, ATRIP, AURKA, AURKB, AXIN2, AXL, BAG1, BAG6, BAP1, BAX, BCHE, BCL2, BCL2L1, BGLAP, BIRC2, BIRC5, BIRC7, BLM, BMPR1A, BMPR2, BRAF, BRCA1, BRCA2, BRIP1, BTG3, BTK, BTRC, BUB1B, CA2, CA9, CALM1, CALM3, CARD11, CASP1, CASP2, CASP3, CASP8, CASP9, CAV1, CCNA2, CCNB1, CCND1, CCND3, CCNH, CD4, CD44, CD82, CDC27, CDC73, CDH1, CDH16, CDK2, CDK4, CDK7, CDKN1A, CDKN1B, CDKN2A, CDKN2B, CDKN2C, CETN2, CHAF1A, CHEK1, CHEK2, CISH, CKS1B, CLK2, CLTC, CLU, CNN2, COL18A1, COL1A1, CRABP1, CRADD, CREBBP, CRYAB, CSF1R, CST3, CSTB, CSTF3, CTSB, CTSD, CUL7, CXCL8, CYLD, CYP1A1, DAPK1, DCLRE1A, DCLRE1B, DCLRE1C, DDB1, DDB2, DHX9, DIABLO, DICER1, DISC1, DLC1, DLG4, DMC1, DMD, DNM2, DUT, DYNLL1, E2F1, E2F3, EEF1B2, EEF2, EFS, EGF, EGFR, EGR1, EIF4G1, ELOB, ELOC, EME1, EME2, ENDOV, EP400, EPAS1, ERBB2, ERBB3, ERBB4, ERCC1, ERCC2, ERCC3, ERCC4, ERCC5, ERCC6, ERCC8, ESR1, EXO1, EXT1, EXT2, EZR, FAAP24, FABP1, FADD, FAN1, FANCA, FANCB, FANCC, FANCD2, FANCE, FANCF, FANCG, FANCI, FANCL, FANCM, FAS, FBXO7, FBXW7, FEN1, FGF2, FGF23, FGF5, FGFR1, FGFR2, FGFR3, FH, FKBP1A, FLCN, FLT1, FLT3, FLT4, FN1, FOS, FOXO3, FZR1, GATA3, GDF9, GEMIN4, GEN1, GJB1, GMNN, GPC3, GRB10, GRB7, GSK3B, GSPT1, GSS, GSTM1, GSTM2, GSTM3, GSTP1, GTF2H1, GTF2H2, GTF2H3, GTF2H4, GTF2H5, H2AX, HAPLN1, HARS1, HAVCR1, HELQ, HGS, HIF1A, HIF1AN, HIF3A, HLA-DQB1, HLTF, HNF1A, HNF1B, HNF4A, HRAS, HSPA1A, HSPA1B, HSPA4, HSPA9, HSPB1, HSPBAP1, HSPD1, HSPH1, HUS1, ICAM1, IFNA1, IFNA2, IFNAR1, IFNAR2, IGF1, IGFBP3, IKBKB, IL2, IL2RA, IL2RB, IL2RG, ILK, INS, IRS4, ITGA5, ITGB1, ITGB3, ITGB4, ITK, JAK2, JUND, JUP, KAT5, KCNIP4, KCNJ12, KDM5C, KDM6A, KDR, KISS1, KIT, KITLG, KLF6, KMT2D, KRAS, KRT19, KRT7, KRT8, L1CAM, LCK, LDB3, LDHB, LGALS3, LIG1, LIG3, LIG4, LMO1, LRP1B, LRP2, LTK, M6PR, MAD2L2, MAGI1, MAP2K1, MAP2K2, MAP2K3, MAP3K5, MAPK1, MAPK14, MAPK3, MATK, MAX, MBD4, MCM2, MDC1, MDM2, MDM4, MEN1, MET, MGMT, MITF, MKI67, MLH1, MLH3, MMP14, MMP2, MMP9, MMS19, MNAT1, MPG, MPHOSPH6, MPL, MPLKIP, MRE11, MSH2, MSH3, MSH4, MSH5, MSH6, MSN, MT-CYB, MTOR, MUC1, MUC16, MUC4, MUS81, MUTYH, MYC, NABP2, NAV3, NBN, NBPF3, NBR1, NCOA3, NCOA6, NCOR1, NCOR2, NDRG1, NDUFA13, NEIL1, NEIL2, NEIL3, NF1, NF2, NFKB1, NFKBIA, NHEJ1, NHERF1, NNMT, NONO, NOTCH2, NPM1, NR3C1, NRP1, NTHL1, NTRK1, NUDT1, NUP155, NXF1, OGG1, ONECUT1, PABPC1, PAK1, PALB2, PARP1, PARP2, PARP3, PBRM1, PCNA, PDGFRA, PDGFRB, PECAM1, PER1, PFAS, PGK1, PGR, PHB2, PHOX2B, PIDD1, PIK3C2B, PIK3CA, PIK3R1, PITRM1, PLAU, PLAUR, PLG, PLIN2, PML, PMS1, PMS2, PNKP, PNO1, POLB, POLD1, POLE, POLG, POLH, POLI, POLK, POLL, POLM, POLN, POLQ, POLR2A, POLR2B, POM121, POMC, PPA1, PRCC, PRF1, PRKAR1A, PRKCD, PRKCE, PRKCZ, PRKDC, PTBP1, PTCH1, PTEN, PTGS2, PTK2, PTK2B, PTPN11, PXN, PZP, RACK1, RAD1, RAD17, RAD18, RAD23A, RAD23B, RAD50, RAD51, RAD51B, RAD51C, RAD51D, RAD54B, RAD54L, RAD9A, RAF1, RALA, RALGDS, RAN, RAP1GAP, RB1, RBBP8, RDM1, RECQL, RECQL4, RECQL5, REL, RELA, REN, RET, REV1, REV3L, RHEB, RIF1, RNF139, RNF168, RNF4, RPA1, RPA2, RPA3, RPA4, RPL8, RPS12, RPS6KA2, RPS6KA3, RPS9, RRAS2, RRM2B, RUNX1, RYR1, S100A7, SBDS, SCARB1, SDHA, SDHAF2, SDHB, SDHC, SDHD, SERPINE1, SETBP1, SETD2, SETMAR, SFPQ, SFRP1, SFRP2, SHANK1, SHC2, SHPRH, SIRT1, SLC2A1, SLC49A4, SLC4A8, SLX1A, SLX1B, SLX4, SMAD2, SMAD4, SMAD7, SMARCA4, SMARCB1, SMARCE1, SMC1A, SMN1, SMUG1, SNRPG, SOCS3, SOD2, SOS1, SP1, SPO11, SPTBN4, SRSF2, STAT1, STAT3, STAT5B, STK11, SUFU, SULT1A1, SUN1, SYNE1, SYNE2, TAF1, TAGLN2, TDG, TDP1, TDP2, TEC, TEP1, TERT, TFAP2A, TFE3, TFEB, TFEC, TGFA, TGFBR1, TGFBR2, TGM2, THBS1, THRB, TIMP1, TIMP2, TIMP3, TJP1, TMED10, TMSB4X, TNFRSF10B, TNFSF10, TNS4, TOPBP1, TP53, TP53BP1, TP53BP2, TRAF2, TREX1, TRIB3, TSC1, TSC2, TSHR, TTN, TUBB, UBE2A, UBE2B, UBE2N, UBE2QL1, UBE2V2, UBR5, UGT1A3, UNC5C, UNG, UQCRB, UQCRC2, UQCRFS1, UQCRQ, VEGFA, VEGFB, VEGFC, VEGFD, VHL, VHLL, WRN, WT1, XAB2, XPA, XPC, XRCC1, XRCC2, XRCC3, XRCC4, XRCC5, XRCC6, YWHAE, YY1, ZNF804A

Column: 12864_2023_9486_MOESM1_ESM.xlsx-Supplementary_Table_2-Unnamed_1
Genes (38): ATM, BCL2L1, BRCA2, EGF, EXO1, FH, FLT3, FLT4, KDR, LTK, MCM2, MITF, MKI67, MMP9, MSH3, MTOR, MUTYH, NDUFA13, NEIL3, OGG1, PARP1, PBRM1, PDGFRA, POLD1, POLE, POLH, POLK, POLR2A, RET, RIF1, RRM2B, SCARB1, SDHB, SMARCA4, SMARCE1, TSC2, UBR5, XRCC1
